Paper: PMC4624176
Gene lists read by software from the paper's tables and supplementary files (Rummagene). Names were converted to human gene symbols, whatever the organism studied; row order is not kept.

Column: 12864_2015_2064_MOESM7_ESM.xlsx-Data_File_S5-Unnamed_10
Genes (40): CELSR1, SYNE1, HIVEP1, PDE11A, DDC, TMTC2, DAGLA, LRP1B, PDE1C, PTPRN2, ITGB1BP2, ABCG1, DCC, UBE2V2, CHN2, KCNQ3, CUX2, DPF2, CDH8, PRKG1, DNAH7, CTDSP2, GOSR1, DPP4, POLR1D, TLN2, GRM5, DCTN6, SELE, KLF7, CNTNAP2, PTPRD, ZDHHC2, MYOM1, MSI2, FZD9, COPS7B, TRAK2, ABCC4, CAP2
